Paper: PMC10102845 (part 3 of 4)
Source: Rummagene, which extracts columns of genes from supplementary tables. Genes are given as human symbols even where the study used another organism, and not in the table's order.

Column: can-22-2236_supplementary_data_suppst1-st7.xlsx-S4-Unnamed_22
Caption: Supplementary Tables  Click here for additional data file
Genes (2046): LARP1, OSBPL5, MEGF11, AKAP19, LONRF2, KLK4, ATG9B, ZNF808, LDLRAD2, IRX4, SHH, MAGI1, MT1H, TRIM69, RARA, LY86, LPGAT1, SP4, CYP2A13, WASF2, CARD8, PDLIM3, BLM, GPR26, LRRN4CL, KCNAB3, MAMDC2, PCDHGA10, NFAM1, CEP295NL, POU4F3, ZFP64, MCOLN2, ITPRIPL1, NKX3-2, TGIF1, COX4I2, RAB31, TET1, TSPAN10, TLK2, ZNF577, NUP42, KCNA3, OTP, SOX9, CCNK, RHBDF1, KRT78, VWA5B1, PTGER4, HMGA2, CDH23, TEX14, KIZ, FBXL22, COL6A1, F2RL2, NKAPL, NOTCH4, TAMALIN, KLF8, TIMP2, COX7A1, FCGR1A, KCP, TMEM161B, GPR146, SLC35D3, ANXA6, TEX46, RGMA, SPARCL1, CD300E, SLC18A2, KLHL34, OR10AD1, NKX6-1, DYSF, KCNE3, TERT, FEZ1, CACNA2D3, HSF4, C1S, CCDC178, UTP6, FOXD3, DHX58, RBM47, C8orf88, TK2, PLEKHA6, SH3PXD2A, EYA2, GLI3, MAL, TMEM63A, DCLK1, SKOR1, PROCA1, FBXO31, MRPL33, NKX6-2, ANKRD40CL, GINS4, PRRG3, ZNF274, UPF1, GBGT1, ARL9, MKS1, SPATA19, NCOR2, MAP7, ARHGAP23, KLHL26, GATA3, FOXE1, ZNF613, ROBO4, CSGALNACT1, SLC16A12, SCNN1B, CFAP100, ACTN1, CLASP2, FGFBP3, CA3, LAMP5, NACAD, LY6K, IQGAP2, CD34, LTA, MEF2D, CORIN, PLEKHO1, LHX5, SERPINF1, SHCBP1L, TCEAL7, PROM1, IRX3, ZMIZ2, SPTBN4, DPYS, SYCP1, ANKRD6, LBX2, TRMT44, PCDHGA2, DNAJC14, TINAGL1, PAX2, CALCOCO1, CDCP1, NFIA, LIMS2, NHLRC1, NLRP1, DDR2, RAPGEFL1, NPAS3, NEFM, WNT3A, GALNTL5, SRPX2, RUSC2, ZG16B, SQSTM1, ADGRG1, CAPG, DNAH5, CHCT1, SDC1, ST8SIA3, H2BC11, LUC7L, ALDH3B2, ARHGEF28, HOXC10, MBNL1, TEAD1, OTX2, TPM4, DCBLD1, RBBP8NL, PPIF, MROH6, HOXD3, DNAJC6, WRAP73, FAM181B, KRT7, PRR15, ADCY5, DRGX, LDAH, HAPLN3, IGF2BP1, ARSG, EOMES, PRDM14, MAB21L3, GUCY2D, DMRTA2, TTC39A, PTPN2, ANKRD62, HAO2, DHX36, TBC1D16, RABGAP1, RFX4, DKK3, BCL2L11, NPHS2, IL2RB, SLC7A14, SPATS1, FCER1A, PIP5K1C, TNS1, MSANTD3, TNFAIP2, FOXI2, CREB3L1, GPX6, HFE, ADORA3, NKX2-8, TTLL10, NTF3, MYO18A, SMAD7, FLNC, DNAAF6, TNK1, GRIK2, CPLANE2, CAVIN2, TMEM177, KRTAP5-11, NKX2-5, ARC, RIIAD1, MRPS23, DMRT2, OSR2, GTF2B, MYOG, MTMR7, DAAM2, GNGT2, CTPS1, RNASEH1, SOCS3, FAM3A, MACROH2A1, PTF1A, TRIO, ZIC5, ZNF184, CLEC14A, MFAP2, RAB42, TMEM121B, ACOT11, C1orf87, ITGB5, TBX4, ARSI, ANGPTL2, HOXA3, FSTL1, ABCC9, NECTIN4, FXYD1, ACAP1, PTPRN, FOXB2, ZNF706, BTBD18, DTX1, SLC43A3, BCL2A1, HOXB13, BTAF1, CD81, PAX7, PAQR9, VAX2, TNFAIP3, RASGRP4, SCG5, CXXC5, LTC4S, FOXA1, CAMK2A, TMPRSS12, CD8A, CBLN4, GABRA4, PALMD, AURKB, IZUMO2, PDCD1, PCDHGA8, ZFYVE21, LY6G5C, SYNGR3, CACNA1F, ESAM, GRHL2, MTCL2, CNR1, MAFF, TACR2, MAF, TLX3, ANKMY1, CT45A3, SHF, GTF2IRD1, PABPC3, XYLT1, H4C13, IL13, GABRB3, NEUROD1, SLC12A5, PRDM13, NTRK1, ADAMTS12, EPHA10, AOPEP, LDB3, RPRD1B, SLC7A4, RTP5, SLCO4C1, TOR4A, SMAD6, PCDHGA5, SIX6, DRC11, IFNL2, TSPAN17, OVOL1, AMT, VSTM5, CROCC, SSB, PAX9, HS3ST1, TTC34, PLTP, NAALADL1, DEUP1, CEP120, HOXC12, STAT5A, FAM131A, SLC2A2, SOWAHD, SLC49A3, DUSP29, EDRF1, MYL7, SLCO1C1, PLEKHM3, MDGA1, DAW1, MEX3B, SCAND3, MECOM, MCIDAS, PBX3, HLF, CRHBP, NKX2-4, EFHD1, DDX18, PTGIS, TMEM196, PRKAR1A, PIMREG, MAJIN, PDGFRB, CSDC2, MAP7D2, FBXO40, PTPRF, SSTR4, GLI2, NUDT10, REC8, ALX4, MSX2, ACTC1, LIMS1, CARMIL2, PCDHGB7, KANK2, FAM151B, LTF, PCDHA10, PTPRN2, GJD3, CCK, PTGR3, BHLHA9, COL5A2, VIM, PARVA, ZMYM1, CNPY3, DUOXA2, RAMP2, VAX1, ALG10, ARHGEF17, DYNLRB2, MRTFB, SLC7A3, LEFTY2, ADD3, CABLES1, SEMA3C, GSDME, ANKRD33, TUBA3E, DNAH8, KLHL40, FOXF2, TAFA3, NAT8, PHOX2B, SALL3, GIMAP1-GIMAP5, BICRAL, CRACDL, EHF, ERICH1, CLDN11, SOX17, COL4A6, ZNF141, SLC6A3, ITIH5, TBX15, SCML4, CRYGN, EIF1B, ZDHHC7, RBPMS, GAL3ST2, MKX, SLC13A3, DLEU7, PRKAR1B, ZNF732, REN, DCTN1, CTNND2, NRM, TMEM17, SPOCK2, ZNF48, NNAT, ERN2, ARL5C, RINL, CLIC6, NEUROG2, PSTPIP1, CAVIN1, ACTA2, ZNF311, DDIT4L, ZC3H3, ULBP1, DBX1, CXCL6, RARRES2, IMPA1, PRSS3, SPON1, TLX2, ABCB1, LRRC17, SSTR1, CDKN1C, FIGLA, AKAP13, TMLHE, FOXD4, CYB5R3, GLIS1, AKAIN1, ELF3, HYAL2, TESPA1, CRHR2, EXTL1, RUNX2, ZMIZ1, LGALS2, DICER1, OPLAH, GPAT4, C1QTNF9B, AGAP6, RPP25, KLHL31, NFATC3, PKP3, SMIM24, ZNF777, OCA2, CLU, SERPINB6, ESR1, GIPC2, BLNK, GPX3, DLD, FGF11, SNX5, SP6, MYF6, FOXE3, KRABD3, LATS1, RNH1, WNK4, ALX1, CPLX2, CCDC184, WDR86, TRABD, IDH2, TLX1, PLPP7, FER1L5, IL17D, AKAP10, VSX2, BARHL1, CMTM5, ST8SIA1, NUCLEOLIN, GLIPR1L1, FOXD4L1, ZBTB8A, PACS2, VPS8, SH2D3C, ACSF2, GP2, ADPRHL1, NPR2, HCN1, TBC1D30, NOX4, ZNF75A, CFAP161, VWF, ANKRD7, CARTPT, HOXC5, PPM1L, RXRB, FOXF1, FLRT2, FGD5, PCDHGA6, PNMA1, COPS8, ICAM4, TIFAB, SLC38A2, CAVIN3, MYL9, CDK2AP1, ARID3A, FILIP1, BIN1, LY75-CD302, CDO1, ANXA2R, EFEMP2, UBXN10, ASGR1, HES5, FOXL2NB, ANKDD1B, PRAME, CFAP74, NKAP, PYGM, MSX1, HELT, DLX6, ALOX12, RASSF2, FBLN5, MEOX1, IMPA2, TVP23A, KCNE5, NRXN2, GRAMD4, GPX5, RASIP1, SSH1, L1TD1, AKAP12, CYP26C1, MACF1, UMODL1, MAP2, MYOZ3, AKNA, DIAPH1, CD300A, ADAMTS9, ADGRF3, COL7A1, CEP85, IER3, MYOF, LBX1, TNXB, GFI1, FNDC1, EVI5L, PCDHGC4, NID2, GPSM1, POU3F2, PLXNB2, ABT1, PRICKLE2, SUSD5, SERPINB1, ATP5IF1, RGS17, PLBD1, SUN1, EPHX3, HLA-E, MGAT4D, PM20D1, LRRN4, TF, FOXP1, ERAS, HDGFL2, FOXL2, PAQR7, LRRC10B, GFPT2, EXOC1L, LPA, USP44, C1orf94, NCOA2, INA, CDX2, KCNQ4, RUNX3, PCDHGA9, FXYD2, IP6K3, MYO7A, PIEZO2, ZNF709, CIT, DOP1B, PNMA8B, LHX1, GPR149, TESC, NKX2-3, EMX1, PTPRU, ZNF106, EMILIN3, CFTR, RHOJ, PACSIN3, CDH3, PRKCB, KIF22, NEXN, SNX21, GPR84, SEPTIN4, CRISPLD2, DENND2B, SMG6, RGL3, CPXM1, TMSB4X, TRIM66, RNF207, TMEM33, CCND1, HOXD9, HAND2, PLAT, PROX2, PRLHR, MST1, IFITM3, PAX3, RARB, LAG3, DEFB118, BMX, GRM4, RGS22, ABCG4, HLA-A, PTPN22, NOX3, SLC34A3, MEX3A, CLCF1, GRAMD2A, TCL1A, NR2E1, VGLL2, POPDC1, SH3BP2, PDLIM2, CAV2, FEZF2, GJA3, KRT86, TMC8, SLC35G2, RIPOR3, UCP1, SACK1A, PRPS1, ZBTB46, ZNF728, CHI3L2, NCOA5, ALOX15, PCDHGA4, NOL3, CHST8, TPCN2, ANKRD33B, GSX2, DCAF15, CLDN10, IGF2, PLEKHA2, ANKRD53, BAIAP2, KRT8, DCLK3, VIPR1, CSMD3, PAX8, MCF2L, RFX8, THOC6, TCEA2, USP6, NR1I2, FAXDC2, SYNE4, GRHL3, GREB1, DES, TBR1, TRPV3, ONECUT1, DLEC1, CEBPD, PAX1, SLC16A2, SYCN, TFF1, PCDHGC3, WDR90, ODF4, NUAK1, HCRT, TEX22, ACSS1, TMEM255A, COCH, IHO1, DPP6, SYNPO, ERN1, AMPD2, GLYATL1, BUD13, PRRG2, FGF8, PON1, DOCK11, NEUROD2, ZNF75D, ITGAL, KCTD10, AHSP, RUNDC3A, KCNC4, C1orf141, SLC25A42, UCN, VWC2, HOXB6, TPRA1, LMX1A, DMBX1, ARX, CLDN14, CYP51A1, ADGRL4, ZNF23, UFSP1, UTS2R, CCDC81, SLTM, GSPT1, SCHIP1, FOXN3, SKIDA1, CSF3, EGFL6, ZSCAN23, TMEM259, ANK1, ARL10, GSTM5, WT1, GCSAML, ANO8, RABL6, NKX2-2, TAC1, ACOX2, P2RX1, TRIM40, TIPE3, SLC16A11, FAM162B, ASCL4, HIF3A, LANCL2, GSTM1, SNX32, H3C12, PJA1, SH2B2, HHEX, FJX1, STK3, ZYX, SORCS1, ACER1, KLHL1, SFTPD, TRABD2A, PGLYRP2, BCL3, SOX14, CD38, ARID5A, HOXD4, POMC, EIF5, TMEM51, SOX6, LRFN1, OLIG3, FGF18, GDAP1L1, PCDHA7, OXCT1, RIN1, SLC17A8, DSE, RGPD3, NBEA, UBA7, FBXL14, VCAM1, ZFP36L2, ZNF573, DIRAS3, MYF5, GPR68, ZFHX4, DSC3, DSG3, TMEM18, RLF, CLCN4, SLC14A1, FFAR2, SH3BP1, CDYL, SEC61G, LRAT, SLC10A4, CPT1A, VAV1, SP3, TRPC3, RTN4RL1, SRCIN1, SLIT2, LHX4, PAPLN, ABCA3, VAC14, EGLN3, CHST6, TMEM35A, QRFPR, IGDCC3, AOC3, ADAM30, SALL2, RUFY3, TOPBP1, TNFRSF10C, S100A2, PRIMA1, WIPF1, ZSCAN18, MGAT5B, DGKZ, NHERF2, RHBG, YBEY, SMIM21, MYH9, ISYNA1, GP9, PALM, HTR6, DLX5, HOXC4, DMRT3, LHX2, FXYD6, STC2, AMZ1, TTYH3, GRK3, CCM2, COL2A1, EBF1, MFAP4, BTF3, KCNH2, SIX3, CR1L, GREM1, FEZF1, LPP, SKOR2, PCDHGB6, STAC2, UBL4B, ZPBP2, RNF223, PRR5L, ZFAND2A, MAP3K11, FGFR4, EGLN2, SOD3, ACSS3, ST18, MPZL1, RHOH, NDRG1, KLHL33, CCDC181, RPH3AL, PARP8, CCDC33, FOXH1, POM121L2, CDH20, SLC35D4, KCNN4, COL1A1, TEK, UCKL1, RNF17, C1QTNF12, PLAC9, FBN2, PHLDB1, PFN3, EREG, SLA2, PRAP1, ZNF322, CTSK, SLC25A39, KIF26A, WNT3, MGAT4A, ANKRD65, C22orf15, OGDHL, TBCA, CPXM2, VSX1, EGR2, RPTOR, PHC3, TRPM8, SHISA2, SLC22A8, NDUFS2, C1QL3, SLC26A8, FRK, NXPH1, SOX7, NR2F2, EGFLAM, CCDC8, KCNQ5, DRD5, MCF2, FIGN, GJB6, OR2C3, CXXC1, DIP2C, MAGIX, DYNC1H1, UNC13D, SATB2, NTN1, TASOR, PRDM1, ALPK3, SFRP5, TOX2, ADGRB2, TSPAN4, TMOD1, TBX2, NOVA1, GPHA2, TPTE2, NGFR, ZNF154, CYTH3, CXCL14, CFAP45, H4C9, DBX2, PTPN6, OLFML1, MAST4, PGLYRP4, MAP1A, FIBIN, KLF13, SNX29, GCM2, MARCHF8, OTOP1, CYTH2, ADCY4, GNG4, TANK, PCSK6, CHST3, GPR35, NADK, TSHZ3, RAX, TULP1, PFKL, RADIL, HMX2, TUBB6, GNE, POU2AF3, PDPN, ITGA9, CHAD, HOXA1, PDE4B, OR4A15, TMEM174, OSCAR, AOX1, RAP1GAP, KCNIP2, TRIM15, COL9A1, PSORS1C2, PAPOLA, APCDD1, SOX3, EEIG1, CD9, HEYL, CLXN, GPR150, EDNRA, ZNF12, FAM53B, MTSS1, NPAS2, CYP27A1, HOXC11, FOXP4, HS6ST1, TBX18, NBPF3, DMC1, CELSR3, SIX2, PDGFA, FOXK1, LRRC7, HTRA3, LIMK1, KIF25, CRYGD, FRMD4B, DOK1, NRP2, MICAL2, PCDHB15, ZNF648, PCDHB16, SYNE2, CEACAM21, AJUBA, PANK3, RASSF1, SCTR, EN1, GALNT16, SMAD3, SORBS2, PRMT2, SP8, TRAF3, ZNF90, SLC12A4, ATOH1, SDK2, KIAA2012, SERP2, RCAN1, BPI, JAK1, SLC32A1, TNFRSF25, EFS, SPARC, TENM3, OR10G7, MT1A, DGKQ, SIGLEC15, TRIM61, ARHGEF39, COLEC11, CNMD, CYB5R2, SGIP1, ZNF678, IRX6, ILDR2, SEPTIN9, FHL2, APBA2, LAT, TCEAL5, PCDHB6, RRAGC, KCNS3, GABRA5, INSRR, CD63, LHX9, LVRN, TRABD2B, ANKRD39, ACVRL1, DRAXIN, ZFHX3, HCN4, LRMDA, PAX5, CXCL5, NSD1, PPP1R16B, FAM193A, ZIC4, LRFN2, SERPING1, MAB21L4, PLEKHB1, PPP1R14A, USP30, KLHL29, DGLUCY, CYP2R1, EVX2, NKX2-1, CA5A, MGARP, FAIM2, KCNJ12, HOXD12, ZFP42, JAK3, ADCY1, SOX1, F2RL3, ANKRD13B, JAML, FAM107B, NKX2-6, MDFI, NHSL1, FOXD2, SYNPO2L, MYOM2, ACOT7, HLA-G, NEK6, IL40, SOX2, NAGS, TTC28, ORAI3, PARP6, ONECUT2, AFAP1L1, KCTD1, SLC16A3, PAMR1, LIME1, PITX2, CCDC158, GPANK1, RIOK1, B3GNT8, BTBD19, C1orf210, XDH, SLC6A5, HOPX, CIDEA, DNAH1, SPOCD1, CHRNB1, PLEC, GATD3, RASGRP1, IKZF4, CLDN4, EPSTI1, SEC61A1, LDLRAD4, SBNO2, ACOX3, BICC1, ALX3, SNTG2, SHROOM2, BHMT, WNK3, DDAH1, NYNRIN, PLLP, SLC10A5, GRIA2, HLA-DOA, PROP1, KCTD19, ISL2, RPP40, LPAR1, HRC, FRMD1, KLHL6, NCR2, PCDHGA12, HDAC4, CASR, SLC6A19, SNX12, LRRC32, RHCG, UACA, EPS8L1, TMEM239, CHST11, PCDH1, DNAJC15, RASAL3, HPCAL4, HLA-F, ENG, ASPG, TMEM106A, IL17C, ACP5, GPRC5C, TBPL2, TAGLN, MAPRE1, PCDHB13, FGFR1, RNF175, CELF3, SPEG, DNHD1, ST6GALNAC6, DNAH10, PINLYP, CUL1, ECRG4, TP73, TFAP2B, RARRES1, PODN, PTK7, PRAG1, FCGRT, FRAT1, NRG1, TRIM14, PPP1R11, SPMIP5, TADA1, ICAM3, LBH, TPO, P2RX5, CCN4, TRIP6, PEAK3, BCL2L10, PCDHGB5, TMEM176B, RASL11B, LGI2, RASL12, FYN, POR, FXYD6-FXYD2, SERPINB9, RAB12, SERPINB5, EIF4A2, MDGA2, IL20RA, NOM1, MAD1L1, PDX1, TFAP2A, TCF21, ATP1A2, FMNL1, TBKBP1, FBRSL1, CFAP53, LMNA, SYNGR1, TPM2, PCDHB10, POU4F2, AGRN, ALDH1A2, KIAA0930, CBX7, STAB1, ARHGAP45, PSKH2, SHOX2, PDE10A, NOD2, KRT72, YOD1, TLR4, FOXG1, ARHGEF19, SQOR, SHMT2, RASL10A, IRF2BP1, IRAG1, CNN1, CLIP3, MMP14, C17orf107, GSC, MYO15B, SFRP2, ADORA2A, NCS1, AKR7L, NOL4, EPS15, ZC3H12D, SELENOM, HCK, MYBPC1, OSTM1, CFLAR, CYBA, FCHO1, MBP, CYBRD1, WNT2B, CACNA2D4, CLEC3B, NID1, HTR1B, MIXL1, HOXC13, SYCP2L, LTB4R, PIGW, CCR7, AP5Z1, SPRED3, THY1, NWD1, ADAM8, DLX2, ZBED8L, EN2, TNFSF13B, PCDHGB4, INCA1, SPMIP6, TBX3, SMTN, TMC2, HPN, SPAG6, PRAM1, OTOP3, PGS1, NXN, SIM2, SMIM1, ADCY9, POU3F4, NDRG2, IRX5, CYYR1, GPR153, CYP27C1, NOTUM, ALDH4A1, MEIS2, SSPN, TLR5, MRGPRF, KCTD15, ENTREP2, SOX11, ASGR2, KIAA1210, TFF3, PI15, SLC17A3, TP53I13, CX3CL1, ECT2L, GDF7, RNF145, RNF166, PHF19, ADRA1A, SIX1, BCAT1, TSPAN33, FGF19, WNT16, ATP5MC2, ZNF660, GATA6, ARHGAP40, HERC5, NOBOX, NFATC4, SPMIP8, SLC4A11, PRSS16, NFIB, SHROOM4, KIAA1217, MAFG, SLC17A9, KLF2, LMF1, PDZD4, B4GALNT3, SLC8A3, ATP11A, CFAP95, M1AP, CYP1A1, PLD3, CLDN8, NR2F1, ISLR, ENPP2, WNT5A, CBX5, NR1D1, ODAD1, FGF5, OSR1, ADAM19, RAB17, CCDC180, ITPRIP, CFAP44, CDH5, PHACTR1, MCC, CYGB, IRX1, ALLC, ZIC1, ESRRG, CACNB2, TYROBP, DISP3, MSI1, TMEM94, CLDN5, FN1, HLX, DLG1, TBX20, RAPGEF5, SLC15A4, VAMP5, HPD, PXDC1, ARHGEF10, SASH1, NTNG1, TJP2, CYP2F1, CEBPA, ZMYND15, S100A4, LEP, KLHL21, EVA1B, HOXD8, NR4A2, RGN, INSIG1, KLF11, H2BC10, DGKA, OTULINL, TCAF1, S100A16, SORL1, PDE4D, PAPOLB, MYLK, BCAS1, CDHR5, TRH, NODAL, SHROOM1, C10orf90, IL32, ARHGEF10L, FGFR2, ITM2C, CALY, ZNF92, NFATC1, CPLANE1, HOXD11, ID3, PITX1, SKAP2, ARHGAP27, HOXD10, ANKRD23, POU3F3, LAMB1, SLC26A4, GPR25, RAB2A, ATAD3B, SOWAHB, IFNL4, CPED1, AQP2, SYNGAP1, DNASE2, TMEM269, PLXNC1, ADCY8, TSPOAP1, PTGDR2, XPNPEP2, NCAM2, PACSIN1, FERMT3, ITGA11, S1PR4, BCL2, KIAA1614, RNF220, ICAM2, ESRRA, EYA4, PARP15, RUSC1, DOCK2, ALPK2, NAT2, PTHLH, FOXB1, LRRC4, RIPPLY3, SNAP25, MAPK10, C1QL2, LYN, EBF2, PRR5, TCF23, SLC2A14, ISLR2, RIMS3, PCSK1N, VGLL3, TM4SF1, SNAI2, ZIC2, ECE1, OTX1, IRAK3, CPNE2, ETV4, GAPDHS, TFAP2E, OR1A2, CORO6, TMEM235, RGS20, SLC27A3, ATXN7L1, UBE2D1, SLC44A4, HIC1, KIF2B, PDLIM4, GSTM2, FBXO17, CAV3, TLN2, RNF222, GMFG, GPRASP3, SCRIB, PDLIM7, HSPB6, IFFO1, BNC1, REX1BD, ZIC3, ZNF358, PRKCZ, DCAF7, THBD, SLC16A5, CUX2, CHAT, GJA4, FOXC1, MATN4, FAM153A, TMEM119, LPIN2, TEX35, MEIS1, ABAT, SLC2A3, PTP4A2, RSPH6A, HMGB1, CLIP4, TCF12, ASPNAT, MXRA8, SCGB1A1, DRP2, RETREG1, MAFB, DLX1, LIN28B, TCF24, IL23A, OR1E1, TMEM54, FZD5, TBX1, WFDC6, SCUBE3, ADAM33, KCNQ1, IFFO2, GPNMB, ZSCAN12, LRP4, KIT, GLIPR2, CCNI2, H4C6, TACC2, SMIM10, DYNLT5, SLC25A18, RBP1, PLCB2, STAP2, METAP2, SEPHS1, PCDHGA3, EFNA2, TLCD3B, SIM1, GPR75, TBCD, SPAAR, ABHD12B, DLX4, HAND1, MPPED1, TFAP2C, TCF7L1, ZFYVE28, PGLYRP1, DAB1, PER1, PKLR, DCSTAMP, HAPLN4, MARVELD1, FZD7, ARHGEF2, POPDC2, PRDM11, LRFN5, DHRS4L2, DBNDD2, GCNT2, SOBP, TSPAN11, PHOX2A, GATAD2A, ZNF621, OCSTAMP, ALKAL2, DRC1, PRR15L, TRAK1, ACTG2, PRPH, PRSS27, WFDC2, IL11RA, PLCD1, LY6G6D, CYP11A1, PSD2, MUSTN1, LMO3, CTNNA1, A1BG, OSM, MYO10, CMTM2, CHI3L1, CR1, ROS1, PLEKHH3, CPN1, FAM222A, HAAO, FLRT1, C1QL4, PRKAG2, RAI1, METTL24, TRAF3IP3, ZAR1, CIBAR2, MNX1, PKNOX2, LTBP3, VSNL1, MAGEE1, CERKL, GATA4, GDF6, APOBEC3F, SLC12A8, CPT1B, TGFB1I1, GAREM2, LCTL, BARHL2, RGS12, ASCL1, PSD3, CYP26A1, KCNAB1, CHLSN, SEMA6C, FAT3, POU2AF1, SRGAP1, HORMAD2, WAPL, BMP2, NHLH2, WFS1, PAX6, MIB2, OLIG1, RRAD, GABBR1, PTGDS, TP53I11, KLHDC8A, CCDC177, LRRK1, ADCY7, PRRX1, GRIA4, ATG101, EGFR, STRA6, FERD3L, NR5A2, EOGT, KIFC3, AHRR, ABCG2, FGF2, PTCH1, PPCDC, CHST12, VDR, SHANK2, CDHR2, SLC38A7, CNPY1, PLEKHA7, THBS4, FZD2, PENK, NTHL1, MLC1, EMILIN1, TNFRSF13B, KCNS1, SP9, ARHGEF25, LAYN, EFEMP1, POU4F1, VSIG2, CLCNKA, BRD4, PAQR4, SIK1, GRM7, KCNK3, PCDHA11, KDM2B, SARM1, TWIST1, HVCN1, FBH1, RASGEF1A, AQP1, ITGA5, RBM38, XXYLT1, GPRASP1, ARHGEF4, ATP2B4, CITED1, PRSS50, ESM1, CHRM1, TACC1, ASIC2, PARS2, TXNRD1, SOX21, ARHGEF38, KLHDC7B, PLAAT5, IZUMO1, INF2, SLC25A2, H3C6, LIMA1, HSF5, LRRC74A, CD248, SP7, H1-1, COASY, ERCC4, ETV7, FCRLB, SLC17A6, CLMB, BARX2, IL6R, NUP210, ETV2, PYCR1, CD93, KAZALD1, LHX6, ITPKB, HOXD13, SMTNL2, KLK10, RIPK3, RBFOX1, ECE2, OR1F1, AVPR1A, LTK, GAD1, C9orf152, BARX1, BHMT2, ASXL2, SLC45A1, GPRASP2, ITPR1, PADI2, SCGB3A1, TMBIM1, ACTA1, GPX7, RPS6KA1, PFKFB4, HLA-DPA1, SPRING1, RTL4, GSN, IGIP, ARL8B, CUX1, ITGA4, LOXL1, XAF1, LHX8, TMEM184A, TSTD1, ARHGAP36, MEOX2, GOLGA3, ZNF438, CD40, E2F8, STX2, CD27, TBC1D28, FAAP20, SPHKAP, CAMTA1, GP5, NOL4L, DAB2IP, MYCN, NRN1, PBX1, ID4, KRTCAP3, SLC16A4, TNFSF4, SMARCA2, PPFIBP2, GGN, INPP5B, MGST2, GATB, INPP5F, NEUROG1, PCDHGB3, TAL1, SALL4, CCDC17, RSPH9, EFCC1, KLK13, CLCN5, NYAP1, ELN, KIF5C, WNT10A, POLA2, TMEM171, CCER2, FAM20C, UNCX, PLEKHA4, HPSE2, PRMT2IP, WFIKKN2, NAALAD2, SHC1, PRDM8
